Source: Rummagene, which extracts columns of genes from supplementary tables. Genes are given as human symbols even where the study used another organism, and not in the table's order.

Genes (11): CFTR FMR1 DMD MECP2 HBB PAH FGFR3 SLC2A1 F8 PHEX USP9Y
Column: ebc-62-ebc20170053.nxml--Gene_region
Caption: adipocyte differentiation and glucose homoeostasis, identified a common polymorphism which was protective for T2D (**Table 9**)  Examples of genetic loci implicated in T2D risk by GWASPPARGTCF7L2HNF1AHNF1BKCNJ11KCNQ1SLC30A8CDKN2A/2BCDKAL1FTO

Genes (9): HNF1A CDKAL1 SLC30A8 PPARG FTO TCF7L2 KCNQ1 KCNJ11 HNF1B
Column: ebc-62-ebc20170053.nxml--Gene

Genes (10): MUTYH VHL FH APC MET RB1 CDKN2A FLCN STK11 PTEN
Column: ebc-62-ebc20170053.nxml--Gene_symbol

Paper: PMC6279436
